Paper: PMC12324250
Source: Rummagene, which extracts columns of genes from supplementary tables. Genes are given as human symbols even where the study used another organism, and not in the table's order.

Column: nihpp-2025.07.24.666383v1.nxml-Table_1-Unnamed_0
Genes (46): ABCA7, ADAM10, ADAM17, AKAP9, APOE, ARRB2, ARSA, BIN1, CARHSP1, CASP2, CASS4, CCDC47, CD2AP, CD33, CELF1, CHRNA2, CLCN1, CTSH, DLG2, DOC2A, ECHDC3, EFHD1, EFNA2, FMNL2, ICA1L, INPP5D, LRCH4, MADD, MEPCE, MYBPC3, MYO1E, OSBP, PICALM, PTK2B, PVRIG, REEP6, RIN3, RTF2, SLC12A9, SNX32, SORL1, STMN4, STX6, TAP2, TSPAN14, WWOX

Column: nihpp-2025.07.24.666383v1.nxml-Table_1-Unnamed_11
Genes (47): ABI3, ACE, ACHE, ADAM10, AGPAT1, ALDH1A2, AP4M1, APH1B, APP, AQP9, CCDC6, CNTNAP2, CR1, CTSH, EPHA1, FERMT2, GIGYF2, GPC2, GPR139, GPRC5B, GPX4, HS3ST1, KAT8, MAF, MAST4, ME3, MTCH2, MYO7B, NCK2, NDUFS3, NOTCH4, NR1H3, OSBP, PLCG2, PTGER2, SBNO2, SLC24A4, SLC39A13, SPI1, SPPL2A, SPRED2, STAG3, STX4, TANC2, TSPOAP1, YOD1, ZYX

Column: media-1.xlsx-S1_Overview_of_phenotypes-Locus
Genes (41): ABCA7, ABI3, ACE, ADAM10, ADAM17, AKAP9, APH1B, APOE, ARSA, BIN1, CARHSP1, CASS4, CCDC6, CD2AP, CD33, CNTNAP2, CR1, CTSH, DOC2A, ECHDC3, EPHA1, FERMT2, FMNL2, HLA-DRB1, ICA1L, INPP5D, IQCK, KAT8, MAST4, NCK2, PICALM, PLCG2, SCIMP, SLC24A4, SNX32, SORL1, SPPL2A, SPRED2, STX6, TSPAN14, TSPOAP1

Column: media-1.xlsx-S1_Overview_of_phenotypes-Human_gene_s; media-1.xlsx-S4_Fly_Lines_Viability-Human_gene_s; media-1.xlsx-S5_Histology-Human_gene_s; media-1.xlsx-S9_Summary_of_Aβ_tau_results-Human_gene_s; media-1.xlsx-S12_FlyBase_comparisons-Human_gene_s
Genes (90): ABCA7, ABI3, ACE, ACHE, ADAM10, ADAM17, AGPAT1, AKAP9, ALDH1A2, AP4M1, APH1B, APOE, APP, AQP9, ARRB2, ARSA, BIN1, CARHSP1, CASP2, CASS4, CCDC47, CCDC6, CD2AP, CD33, CELF1, CHRNA2, CLCN1, CNTNAP2, CR1, CTSH, DLG2, DOC2A, ECHDC3, EFHD1, EFNA2, EPHA1, FERMT2, FMNL2, GIGYF2, GPC2, GPR139, GPRC5B, GPX4, HS3ST1, ICA1L, INPP5D, KAT8, LRCH4, MADD, MAF, MAST4, ME3, MEPCE, MTCH2, MYBPC3, MYO1E, MYO7B, NCK2, NDUFS3, NOTCH4, NR1H3, OSBP, PICALM, PLCG2, PTGER2, PTK2B, PVRIG, REEP6, RIN3, RTF2, SBNO2, SLC12A9, SLC24A4, SLC39A13, SNX32, SORL1, SPI1, SPPL2A, SPRED2, STAG3, STMN4, STX4, STX6, TANC2, TAP2, TSPAN14, TSPOAP1, WWOX, YOD1, ZYX

Column: media-1.xlsx-S2_Human_Genes-Locus; media-1.xlsx-S3_Loci-Locus
Genes (84): ABCA1, ABCA7, ABI3, ACE, ADAM10, ADAM17, ADAMTS4, AKAP9, ALPK2, ANK3, ANKH, APH1B, APOE, ARSA, BIN1, BLNK, CARHSP1, CASS4, CCDC6, CD2AP, CD33, CNTNAP2, COX7C, CR1, CTSB, CTSH, DOC2A, ECHDC3, EPHA1, FERMT2, FMNL2, FOXF1, GRN, HESX1, HLA-DRB1, HS3ST5, ICA1, ICA1L, IDUA, IL34, INPP5D, IQCK, JAZF1, KAT8, KLF16, LILRB2, MAPT, MAST4, MME, MYO15A, NCK2, NME8, PICALM, PLCG2, PLEKHA1, PRDM7, PRKD3, PSEN1, PSEN2, RASGEF1C, RBCK1, RHOH, SCIMP, SEC61G, SHARPIN, SIGLEC11, SLC24A4, SLC2A4RG, SNX1, SNX32, SORL1, SORT1, SPPL2A, SPRED2, STX6, TMEM106B, TNIP1, TPCN1, TREM2, TSPAN14, TSPOAP1, UMAD1, WDR12, WDR81

Column: media-1.xlsx-S2_Human_Genes-Human_gene
Genes (459): ABCA1, ABCA7, ABI3, ACE, ACHE, ACP2, ACTL6B, ADAM10, ADAM17, ADAMTS1, ADAMTS4, ADAMTS5, ADAMTSL5, ADGRF1, ADGRF4, ADGRF5, ADRA1A, AGBL2, AGER, AGFG2, AGPAT1, AKAP9, ALDH1A2, ALPK2, ANK3, ANKH, AP4M1, APC2, APH1B, APOBEC2, APOE, APP, AQP9, ARFGAP2, ARHGAP45, ARID3A, ARRB2, ARSA, ATF6B, ATG16L1, ATXN3, AURKA, AZGP1, AZU1, BCKDK, BIN1, BLNK, BRD2, BSG, BTNL2, C19orf25, C1QTNF4, C1orf116, C2, C4A, C4B, C4BPA, C4BPB, C4B_2, CARHSP1, CASP2, CASS4, CBARP, CBLN4, CCDC25, CCDC47, CCDC6, CCDC81, CCDC83, CCDC89, CCNB2, CCP110, CD2AP, CD33, CD34, CD46, CD55, CD79B, CELF1, CELF2, CFB, CFD, CHGA, CHRNA2, CIRBP, CLCN1, CLEC19A, CLNK, CLU, CNN2, CNPY4, CNTNAP2, COL11A2, COPS6, COX7C, CPSF2, CR1, CR1L, CR2, CREBZF, CSH1, CSH2, CSHL1, CSTF1, CSTPP1, CTAGE15, CTAGE6, CTSB, CTSH, CYB561, CYP21A2, CYP27C1, CYP3A43, CYYR1, DAZAP1, DCAF7, DDB2, DDHD1, DDX42, DEF8, DGKD, DHTKD1, DLG2, DOC2A, DXO, ECHDC3, EED, EFHD1, EFNA2, EGFL8, ELANE, ELP3, EPDR1, EPHA1, EPHB4, EPHX2, EPO, ERCC3, ERO1A, ESCO2, FAM131B, FAM174C, FAM180B, FAM209A, FAM209B, FBXO24, FERMT2, FGF22, FKBPL, FMNL2, FNBP4, FOXF1, FOXP4, FRS3, FSTL3, FTSJ3, GAL3ST4, GAMT, GCNT7, GDE1, GH1, GH2, GIGYF1, GIGYF2, GJC3, GNB2, GNPNAT1, GOLGA5, GP2, GPC2, GPR137C, GPR139, GPRC5B, GPSM3, GPX4, GRIN3B, GRN, GSTK1, GYPC, HCN2, HESX1, HIKESHI, HLA-DMA, HLA-DMB, HLA-DOA, HLA-DOB, HLA-DPA1, HLA-DPB1, HLA-DQA1, HLA-DQA2, HLA-DQB1, HLA-DQB2, HLA-DRA, HLA-DRB1, HLA-DRB5, HS3ST1, HS3ST5, ICA1, ICA1L, IDUA, IL34, INPP5D, IQCK, ITPK1, IWS1, JAZF1, KAT8, KBTBD4, KCNH6, KCNJ13, KEL, KISS1R, KLF16, KNOP1, LAMTOR4, LDHAL6B, LGMN, LILRB2, LIMD2, LIPC, LRCH4, LRFN2, LRP4, MADD, MAF, MAP3K2, MAP3K3, MAPT, MAST4, MBD3, MBLAC1, MC3R, MCM7, MDFI, ME3, MED16, MEPCE, MEX3D, MIDN, MIMS2, MINDY2, MISP, MME, MOSPD3, MRPL16, MS4A1, MS4A10, MS4A12, MS4A13, MS4A14, MS4A15, MS4A18, MS4A2, MS4A3, MS4A4A, MS4A4E, MS4A5, MS4A6A, MS4A6E, MS4A7, MS4A8, MTCH2, MUC12, MUC17, MUC3A, MYBPC3, MYO15A, MYO1E, MYO7B, NCK2, NCR2, NDUFB1, NDUFS3, NDUFS7, NELFE, NEU2, NFYA, NGEF, NME8, NOTCH4, NR1H3, NUDT5, NUGGC, NUP160, NYAP1, OARD1, OOSP2, OPN5, OR10AC1, OR10V1, OR2AE1, OR6V1, OR9A2, OSBP, PACSIN3, PALM, PATL1, PBK, PBX2, PCOLCE, PCSK4, PFKFB2, PGC, PICALM, PILRA, PILRB, PIP, PLCG2, PLEKHA1, PLK5, PLPPR3, PLXNA2, POLR2E, POLRMT, POP7, PPP1R35, PPT2, PRDM7, PRICKLE4, PRKD3, PROC, PROSER2, PRRT1, PRSS57, PRTN3, PSEN1, PSEN2, PSMB8, PSMB9, PSMC3, PSMC5, PSMC6, PTBP1, PTCHD4, PTGER2, PTK2B, PTPMT1, PVR, PVRIG, R3HDM4, RAPSN, RASGEF1C, RBCK1, REEP6, RHOH, RIN3, RNF111, RNF126, RNF5, RPS15, RTF2, SAG, SAP25, SBNO2, SC5D, SCARA3, SCARA5, SCIMP, SCN4A, SEC61A2, SEC61G, SHARPIN, SIGLEC11, SKIC2, SLC12A9, SLC24A4, SLC2A4RG, SLC39A13, SLTM, SMARCD2, SNORC, SNX1, SNX32, SOFU1, SORL1, SORT1, SPACDR, SPDYE3, SPI1, SPPL2A, SPRED2, SRRT, STAG3, STK11, STMN4, STRADA, STX3, STX4, STX6, STYX, SYT17, SYTL2, TACO1, TAF6, TANC2, TAP1, TAP2, TAS2R39, TAS2R40, TAS2R41, TAS2R60, TBCEL, TCAF1, TCAF2, TCN1, TECTA, TFAP2C, TFEB, TFR2, TMC5, TMEM106B, TMEM126A, TMEM126B, TMEM139, TMEM259, TNFRSF21, TNIP1, TNXB, TOMM6, TPCN1, TRAPPC14, TREM1, TREM2, TREML1, TREML2, TREML4, TRIM35, TRIM4, TRIP11, TRIP6, TRPV5, TSBP1, TSC22D4, TSPAN14, TSPO2, TSPOAP1, TXNDC16, UFSP1, UMAD1, UMOD, UNC5CL, UPF2, USP40, USP49, USP6NL, VPS35L, WDR12, WDR18, WDR81, WHR1, WNT3, WWOX, YOD1, ZAN, ZCWPW1, ZKSCAN1, ZNF3, ZSCAN21, ZYX

Column: media-1.xlsx-S13_SNPs_for_heatmap-Locus
Genes (31): ABCA7, ABI3, ACE, ADAM10, ADAM17, APH1B, APOE, BIN1, CASS4, CD2AP, CD33, CNTNAP2, CR1, CTSH, DOC2A, ECHDC3, EPHA1, FERMT2, HLA-DRB1, INPP5D, IQCK, KAT8, NCK2, PICALM, PLCG2, SLC24A4, SORL1, SPPL2A, SPRED2, TSPAN14, TSPOAP1

Column: media-1.xlsx-S13_SNPs_for_heatmap-Human_gene_s
Genes (74): ABCA7, ABI3, ACE, ACHE, ADAM10, ADAM17, AGPAT1, ALDH1A2, AP4M1, APH1B, APOE, AQP9, ARRB2, BIN1, CASP2, CASS4, CCDC47, CD2AP, CD33, CELF1, CHRNA2, CLCN1, CNTNAP2, CR1, CTSH, DLG2, DOC2A, ECHDC3, EFHD1, EFNA2, EPHA1, GIGYF2, GPC2, GPR139, GPRC5B, HS3ST1, INPP5D, KAT8, LRCH4, MADD, MAF, ME3, MEPCE, MTCH2, MYBPC3, MYO1E, NCK2, NOTCH4, NR1H3, OSBP, PICALM, PLCG2, PTGER2, PTK2B, PVRIG, REEP6, RIN3, RTF2, SLC12A9, SLC39A13, SORL1, SPI1, SPPL2A, SPRED2, STAG3, STMN4, STX4, TANC2, TAP2, TSPAN14, TSPOAP1, WWOX, YOD1, ZYX
